Paper: PMC8907846
Source: Rummagene, which extracts columns of genes from supplementary tables. Genes are given as human symbols even where the study used another organism, and not in the table's order.

Column: Table_3.xlsx-uu3-Supplementary_table_S3_LMO1-regulated_genes_based_on_RNA-Seq
Caption: data supporting the findings of this study are available within the article and its **Supplementary Material**  Click here for additional data file
Genes (64): AADACL4 ACKR4 ACP3 ADGRF4 AMBP ANXA13 B3GALT5 BOLA2B BRINP3 CCL17 CEND1 CLPSL1 COL6A6 COLEC12 DAPK1 DMRT2 EFCAB12 FGF22 FKBP1B FLG HPCAL4 HTATIP2 IGFBP5 IGLON5 IL17B INSRR JPH2 KCNF1 KLC3 KLHL41 KRT15 KRT32 KRT80 KRT81 KRT9 LFNG LGALS7B LMO1 LOXHD1 MPZ MSR1 MYO7B NCKAP5 NECAB2 NGFR NPFFR1 OPCML PAK6 PARVG PGM5 PNMA8C PRSS33 PTH1R RBM24 RIPOR2 RLBP1 ROPN1L SLC2A4 SLCO1A2 SMIM11 TEX13D TMEM270 UGT3A2 WDR49
